Paper: PMC8557010
Gene lists read by software from the paper's tables and supplementary files (Rummagene). Names were converted to human gene symbols, whatever the organism studied; row order is not kept.

Column: 13073_2021_972_MOESM4_ESM.docx-0-Gene
Caption: for these gene-trait pairs in our PheWAS were selected and shown in Additional file **4**  Additional file 4: Table S3. Mendelian phenotypes annotated to 16p11.2 and 22q11.2 genes in PheWAS results. We compare Mendelian phenotypes annotated to 16p11.2 and 22q11.2 genes (as catalogued in OMIM) with our imputed gene expression PheWAS results. For each of the Mendelian traits, we list one or more related traits that were tested in PheWAS along with the p-value, selecting the trait(s) with the best p-value to represent. Traits that are in the top 1% of associations for individual genes are marked. This table is a proof-of-concept that our PheWAS approach can pick up known gene-phenotype associations but has not been quantified for enrichment due to the subjective nature of identifying related traits
Genes (13): ALDOA, CDC45, CORO1A, MYL11, PRODH, PRRT2, SERPIND1, SNAP29, TANGO2, TBX1, TBX6, TXNRD2, USP18

Column: 13073_2021_972_MOESM10_ESM.xlsx-22q11_2-gene_symbol
Caption: were in the top 1% of phenotypic associations for a given gene (Additional file **10**)  Additional file 10: Table S9. Top PheWAS associations of 16p11.2 and 22q11.2 genes. The top 15 associated traits for each gene, regardless of p-value, are shown. These represent the top 1% of associations among all traits tested. Genes are listed in alphabetical order, with each trait’s sample size and phecode noted [80]
Genes (47): AIFM3, ARVCF, C22orf39, CCDC116, CDC45, CLDN5, CLTCL1, COMT, CRKL, DCAF5, DGCR2, DGCR6, DGCR6L, DGCR8, GNB1L, HIC2, KLHL22, LOC102724197, LZTR1, MED15, MRPL40, P2RX6, PI4KA, PPIL2, PRODH, RANBP1, RIMBP3C, RTN4R, SCARF2, SDF2L1, SEPTIN5, SERPIND1, SLC25A1, SLC7A4, SNAP29, TANGO2, TBX1, THAP7, TMEM191C, TRMT2A, TUBA8, TXNRD2, UBE2L3, USP18, YDJC, ZDHHC8, ZNF74

Column: 13073_2021_972_MOESM10_ESM.xlsx-16p11_2-gene_symbol
Genes (35): ALDOA, ASPHD1, BOLA2, BOLA2B, C16orf54, CD2BP2, CDIPT, CORO1A, DOC2A, GDPD3, HIRIP3, INO80E, KCTD13, MAPK3, MVP, MYL11, NPIPB11, PPP4C, PRRT2, QPRT, SEPTIN1, SEZ6L2, SLX1A, SLX1B, SPN, SULT1A3, SULT1A4, TAOK2, TBC1D10B, TBX6, TLCD3B, TMEM219, YPEL3, ZG16, ZNF48

Column: 13073_2021_972_MOESM2_ESM.xlsx-16p11_2-Gene_ensid
Caption: We studied all coding and noncoding genes at the 16p11.**2**  Additional file 2: Table S2. List of genes at or near 16p11.2 and 22q11.2. List of coding and non-coding genes in the CNV region, as well as flanking genes 200 kb on either side. Genes for which PrediXcan models based on GTEx v7 were available and the range of model qualities (R2) are noted, along with the number of tissues in which prediction models were available. Genes are annotated with their type (e.g., protein-coding, pseudogene, etc.), whether they are in the CNV or flanking, and any other names by which they may be referred in the literature
Genes (41): ALDOA, ASPHD1, BOLA2, BOLA2B, C16orf54, CD2BP2, CDIPT, CORO1A, DOC2A, FIMP1, GDPD3, HIRIP3, INO80E, KCTD13, KIF22, MAPK3, MAZ, MVP, MYL11, NPIPB11, NPIPB12, NPIPB13, PAGR1, PPP4C, PRRT2, QPRT, SEPTIN1, SEZ6L2, SLX1A, SLX1B, SPN, SULT1A3, SULT1A4, TAOK2, TBC1D10B, TBX6, TLCD3B, TMEM219, YPEL3, ZG16, ZNF48

Column: 13073_2021_Article_972.nxml--Gene
Genes (27): ALDOA, ASPHD1, BOLA2, C16orf54, CD2BP2, CDIPT, CORO1A, HIRIP3, INO80E, KCTD13, MAPK3, MVP, MYL11, NPIPB11, PRRT2, SEPTIN1, SEZ6L2, SLX1B, SPN, SULT1A3, TAOK2, TBC1D10B, TBX6, TLCD3B, TMEM219, YPEL3, ZNF48

Column: 13073_2021_972_MOESM5_ESM.xlsx-ASD-Gene; 13073_2021_972_MOESM5_ESM.xlsx-Bipolar-Gene; 13073_2021_972_MOESM5_ESM.xlsx-Schizophrenia-Gene
Caption: queried for keywords corresponding to copy number variants at 16p11.2 and 22q11.2 (Additional file **5**)  Additional file 5: Table S4: Identifying 16p11.2 and 22q11.2 cases from electronic health records (EHR). Keyword searches across all documents within the Vanderbilt EHR were performed to identify individuals carrying 16p11.2 or 22q11.2 CNVs. Individuals with documents containing matching keywords were reviewed manually to confirm the presence of 16p11.2 or 22q11.2 CNV. Individuals were excluded from case groups if their records included a mention of additional CNVs. Individuals within the 16p11.2 case groups were also excluded if the size of the reported CNV was 200-250 kb. Individuals within the 22q11.2 case group were excluded if the size of the CNV was smaller than 500 kb or if there was a mention of “distal” when referring to the deletion or duplication. Confirmed case numbers are listed, with the non-genotyped counts in parentheses. Non-genotyped individuals were used for downstream phenome-wide analyses
Genes (89): AIFM3, ALDOA, ARVCF, ASPHD1, BOLA2, BOLA2B, C16orf54, C22orf39, CCDC116, CCDC188, CD2BP2, CDC45, CDIPT, CLDN5, CLTCL1, COMT, CORO1A, CRKL, DCAF5, DGCR2, DGCR6, DGCR6L, DGCR8, DOC2A, ESS2, GDPD3, GNB1L, HIC2, HIRIP3, INO80E, KCTD13, KLHL22, LOC102724197, LRRC74B, LZTR1, MAPK3, MED15, MRPL40, MVP, MYL11, NPIPB11, NPIPB12, NPIPB13, P2RX6, PI4KA, PPIL2, PPP4C, PRODH, PRRT2, QPRT, RANBP1, RIMBP3C, RTL10, RTN4R, SCARF2, SDF2L1, SEPTIN1, SEPTIN5, SERPIND1, SEZ6L2, SLC25A1, SLC7A4, SLX1A, SLX1B, SNAP29, SPN, SULT1A3, SULT1A4, TANGO2, TAOK2, TBC1D10B, TBX1, TBX6, THAP7, TLCD3B, TMEM191C, TMEM219, TRMT2A, TUBA8, TXNRD2, UBE2L3, UFD1, USP18, YDJC, YPEL3, ZDHHC8, ZG16, ZNF48, ZNF74

Column: 13073_2021_972_MOESM5_ESM.xlsx-BMI-Gene; 13073_2021_972_MOESM5_ESM.xlsx-IQ-Gene
Genes (82): AIFM3, ALDOA, ARVCF, ASPHD1, BOLA2, BOLA2B, C16orf54, C22orf39, CCDC116, CD2BP2, CDC45, CDIPT, CLDN5, CLTCL1, COMT, CORO1A, CRKL, DCAF5, DGCR2, DGCR6, DGCR6L, DGCR8, DOC2A, GDPD3, GNB1L, HIC2, HIRIP3, INO80E, KCTD13, KLHL22, LOC102724197, LZTR1, MAPK3, MED15, MRPL40, MVP, MYL11, NPIPB11, P2RX6, PI4KA, PPIL2, PPP4C, PRODH, PRRT2, QPRT, RANBP1, RIMBP3C, RTN4R, SCARF2, SDF2L1, SEPTIN1, SEPTIN5, SERPIND1, SEZ6L2, SLC25A1, SLC7A4, SLX1A, SLX1B, SNAP29, SPN, SULT1A3, SULT1A4, TANGO2, TAOK2, TBC1D10B, TBX1, TBX6, THAP7, TLCD3B, TMEM191C, TMEM219, TRMT2A, TUBA8, TXNRD2, UBE2L3, USP18, YDJC, YPEL3, ZDHHC8, ZG16, ZNF48, ZNF74

Column: 13073_2021_972_MOESM7_ESM.xlsx-GWAS_Traits-Gene
Caption: (ICD10: F20, 198 cases: INO80E P = 0.04, TMEM219 P = 0.03, Additional file **7**)  Additional file 7: Table S6. Comparison of association results to independent data. For each gene-trait pair, we list the original p-value, the GWAS trait(s) that we classified as most similar to a PheWAS trait, its best p-value in an independent dataset, the number of GWAS datasets that were used for this trait, and the rank of this gene within that dataset. For UK Biobank summary statistics, we have genome-wide data; for datasets with individual-level data, only 16p11.2 and 22q11.2 genes were calculated. See Table S2 for more information on datasets used
Genes (7): INO80E, KCTD13, MVP, SPN, TAOK2, TMEM219, YPEL3

Column: 13073_2021_972_MOESM7_ESM.xlsx-PheWAS_Traits-Gene
Genes (24): AIFM3, BOLA2, C16orf54, CDC45, DGCR8, HIC2, KLHL22, LOC102724197, MAPK3, MED15, MYL11, RANBP1, SCARF2, SEPTIN1, SEZ6L2, SLX1B, SNAP29, TANGO2, TBC1D10B, TMEM219, YDJC, ZDHHC8, ZNF48, ZNF74
